Paper: PMC5367891
Source: Rummagene, which extracts columns of genes from supplementary tables. Genes are given as human symbols even where the study used another organism, and not in the table's order.

Column: pgen.1006589.s018.xls-Sheet1-Unnamed_1
Caption: several RNA processing factors that were differentially expressed between breast cancer subtypes (S7 Fig, **S6 Table**)  Subtype-specific Splice Factor expression.(XLS)  Click here for additional data file
Genes (6): MAGOHB YBX1 THOC1 YBX2 PCBP2 MAGOH
